Paper: PMC10806268 (part 87 of 167)
Source: Rummagene, which extracts columns of genes from supplementary tables. Genes are given as human symbols even where the study used another organism, and not in the table's order.

Column: mmc5.xlsx-h_all_v2022_1_Hs_symbols-Unnamed_265
Genes (732): A2M, ABCA1, ABI1, ABL2, ACD, ACE, ACOT13, ACP5, ACTB, ACTBL2, ACTL6B, ACTN4, ACVR1, ADGRA3, ADGRB1, ADGRG1, ADRB2, ADSS2, AEBP1, AIMP1, AIRIM, AKR1C3, AKT1, ALDH1A1, AMH, ANAPC5, ANG, ANGPTL3, ANKFN1, AP1G1, AP3B2, APC, APEX1, APOC4, APOH, APPL1, ARHGAP32, ARHGEF10L, ARHGEF28, ASPM, ASTN2, ASZ1, ATG5, ATP13A2, ATP1B2, ATP2C1, ATP6V0E2, ATP7A, ATXN1L, AURKB, AXIN2, B2M, B3GALT2, B3GNT8, B9D2, BAIAP2L1, BAK1, BAP1, BCAR1, BCL11B, BCL2L1, BCL6, BCL9L, BCOR, BECN2, BEST1, BHMT, BIN1, BLK, BLZF1, BMP4, BNIP3, BPNT2, BRD7, BRINP1, BST2, C15orf62, C1QBP, C4BPA, CABLES1, CABP1, CACNG4, CALB1, CALM1, CALR, CAPN7, CAPZA2, CAPZA3, CARHSP1, CARS1, CASP2, CASR, CBFB, CCL1, CCL11, CCL15, CCL3L1, CCNB2, CCND1, CCND3, CCNG1, CD200, CD34, CD38, CD74, CD86, CDC7, CDH1, CDK5RAP3, CDT1, CEACAM1, CEACAM5, CELA1, CEP290, CEP85L, CFAP65, CHD7, CHEK2, CHMP1A, CHMP2A, CHORDC1, CHP2, CHST6, CHST9, CILP, CLCA2, CLDN11, CLDN8, CLEC6A, CLIC4, CNNM1, CNTN6, COL14A1, CPTP, CRACR2A, CSNK1G3, CTBP1, CTBP2, CTNNBIP1, CTSL, CUTC, CX3CL1, CXCL5, CXCR5, CYP27B1, CYP4B1, DAB2, DAP, DAW1, DCAF4, DCPS, DCUN1D4, DDB1, DDR2, DDX3X, DDX5, DEFB124, DHPS, DHRS7C, DIAPH1, DIAPH3, DKC1, DKK1, DLG1, DNAH11, DNAH5, DNAJB12, DNMT1, DOCK2, DOCK3, DOCK6, DPF3, DPH3, DPYSL2, DQX1, DRD3, DTWD1, DUOX1, DUSP16, DYRK1A, E2F1, ECHDC3, ECPAS, EFCAB8, EFNA1, EIPR1, ELANE, ELOVL1, ELOVL3, ENO2, ENPP1, ENSA, ENTPD4, EPHA1, EPHA10, EPHA7, EPRS1, ERAP2, ERCC1, ERN1, ESR1, ETV6, EXOSC7, EXPH5, F10, F2, F2RL2, FAM91A1, FASLG, FBN1, FBXL16, FBXO22, FBXO43, FBXO7, FCGR1A, FEN1, FGD6, FGF2, FGFR1, FGR, FJX1, FKBP15, FKBP1A, FKBP4, FLG2, FLNA, FMR1, FOSB, FOXA1, FOXB1, FOXD2, FOXG1, FOXK1, FRAS1, FRMD7, FSHB, GATA3, GDF10, GDF2, GDF6, GHSR, GIMAP5, GK2, GLI3, GLRA3, GLRB, GLUL, GMFB, GNB1, GNB2, GNG2, GPD1, GPD1L, GPR161, GPR68, GRIN1, GRM2, GRM5, GSK3B, GSKIP, GSN, GSTM1, GSTP1, GUCY2F, H2AC18, H2BW1, H3C7, H3Y1, HACL1, HAMP, HDAC1, HDAC3, HDAC8, HES1, HEY2, HGF, HGS, HIGD2A, HILPDA, HJV, HK2, HLA-DQB1, HLA-E, HMOX1, HMX2, HNRNPD, HPX, HSPA2, IFT25, IFT52, IGFBP6, IGHMBP2, IKBKB, IKBKE, IL15RA, IL20RB, IL23A, IL27, IL27RA, IL4, IL5RA, INPP5B, INS, INSIG1, INSL3, IRF1, ITCH, ITGA7, ITGAV, ITGB2, ITGB3, ITIH1, ITPR3, JADE2, JAG1, JPH3, KANK1, KANSL3, KAT2A, KBTBD8, KCNC4, KCNE2, KCNG3, KCNIP1, KCNIP2, KCNJ3, KCNJ9, KCNN4, KCNQ1, KCTD19, KDM3A, KIF15, KIF4A, KIF9, KIT, KLF4, KLHL17, KLHL25, KLK10, KLK2, KLRC4, KMO, LAG3, LAMB2, LAMP1, LAS1L, LCMT1, LEP, LEPR, LGALS8, LGALS9, LGSN, LOX, LRP4, LRP8, LRRC4B, LRRC8C, LRRN3, LSG1, LYN, MACROH2A1, MAF, MAGT1, MAOA, MAP1B, MAP2K6, MAP4K4, MAPK12, MAPK14, MAPK8, MAPKAP1, MAPT, MAVS, MDK, MDM4, MED15, MED20, MEFV, METRN, METTL14, MGAT4C, MGST2, MICALL1, MICALL2, MKNK2, MMP14, MMP3, MNS1, MORC3, MPL, MREG, MRPL24, MRPL42, MRPL58, MRPS17, MRS2, MSMP, MT-ND2, MT-ND6, MT1F, MTG2, MTMR9, MTOR, MTSS2, MUC1, MYC, MYH8, MYH9, MYO10, MYO3A, MYO5B, MYOCD, MYOD1, NAA10, NABP1, NALF2, NAPEPLD, NAV3, NBN, NCAPH, NCBP1, NCF1, NCK2, NDUFB5, NDUFC2, NDUFV1, NEDD8, NEK4, NEUROD6, NFE2, NFKB1, NGFR, NKAP, NKX2-5, NKX6-3, NLGN4X, NLRP2B, NLRP6, NME1, NME9, NOB1, NPBWR1, NPC1, NPM1, NPPA, NPSR1, NRL, NRP1, NTF3, NTRK1, NTRK2, NTRK3, NTSR1, NUCB1, NUDT14, NXN, OC90, OCRL, OPHN1, OPRK1, OPTC, OR1B1, OR2A1, OR2L13, OR4C3, OR4D10, OR4Q2, OR51D1, OR5AK2, OR5T3, ORC6, ORMDL2, P2RX3, P2RX4, P2RY14, P2RY4, P4HB, PACSIN1, PARVA, PATL1, PCDHB10, PCDHB9, PCNT, PCSK1, PDE4B, PDGFB, PDK1, PERM1, PEX7, PGK1, PHC2, PHPT1, PICALM, PIGR, PIK3CB, PIK3R1, PIK3R4, PIK3R6, PIKFYVE, PINK1, PINX1, PKD1, PKHD1, PLA2G10, PLA2G6, PLAAT1, PLCB2, PLEKHA8, PLEKHF2, PLG, PLP1, PLPP3, PLXNA1, PNP, POFUT1, POLK, POLR1F, POLR3E, PON3, POTEE, POU2F1, PPP1R3G, PPP1R8, PPP2R1A, PPP3CA, PPP3R1, PRDX1, PRKCE, PRKCQ, PRKCSH, PRKCZ, PRKDC, PRM1, PRPSAP1, PRUNE1, PRXL2C, PSAPL1, PSMC2, PSMD13, PTEN, PTGER4, PTGS2, PTK2B, PTPN13, PTPN2, PTPN4, PTPN6, PTPRE, PTPRO, PVR, PXN, RAB26, RAB33B, RAB6D, RAC1, RAC3, RAD21, RAD51D, RAD9B, RARA, RBM25, RBM42, RBMXL2, RBPJ, RCAN1, RDH10, RICTOR, RIN2, RMDN1, RNF112, RNF128, RNF14, RNF167, RNF207, RORA, RP1L1, RPP14, RPP25L, RPS19, RPS26, RPS7, RRAGC, RRP1B, RSPO3, RXFP2, S100A1, S100A7, S100A8, S100P, SAA1, SAP30, SASH1, SCARA5, SCN3A, SCN4B, SCP2, SEMA5B, SEPTIN6, SERAC1, SERPINE1, SH2D1A, SH3KBP1, SHANK2, SIAH2, SIN3A, SIRT1, SIRT2, SIRT6, SLC1A1, SLC25A6, SLC28A1, SLC30A10, SLC38A2, SLC45A3, SLC4A10, SLC4A11, SLC6A12, SLC9A3, SLIRP, SMAD4, SMARCB1, SMC1A, SMCHD1, SNCA, SNRNP27, SNW1, SOX11, SPAG16, SPHK2, SPTBN1, SPTBN2, SQSTM1, SRI, SRP14, SSTR2, STAR, STAU2, STC1, STYXL2, SULT1E1, SUZ12, SVIL, SYDE1, SYK, SYNE3, SYNPO2, TAF5L, TAF7, TAFA5, TAS2R19, TBC1D10C, TBC1D12, TCAF1, TCP1, TERT, TEX14, TF, TFF1, TGFBR3, THY1, TIMELESS, TIMP4, TLR9, TMEFF2, TMEM102, TMEM106B, TMEM165, TMEM167A, TMEM88, TMEM98, TMPO, TNF, TNFAIP3, TNFRSF11A, TNFRSF1A, TNIK, TNIP2, TNRC6A, TOR1A, TP53, TPBG, TRAF2, TREM1, TRIM21, TRIM5, TRIM8, TRIP11, TRPM2, TSC2, TSPY9, TTC17, TUBA1B, TUBA4B, TXNDC8, TYROBP, UBE2I, UBE2W, UBE3A, UBXN6, UCHL5, ULK3, UMPS, USP15, USP17L10, USP3, UTS2R, UVRAG, VAC14, VPS13A, VPS18, VPS33B, VPS41, VTA1, WAS, WBP11, WDR19, WDR41, WDR59, WFDC1, WFS1, WNT2, WNT3A, WNT7A, XRCC4, ZC3H12A, ZDHHC21, ZDHHC7, ZFYVE9, ZMIZ1, ZNF134, ZNF675, ZNF780B

Column: mmc5.xlsx-h_all_v2022_1_Hs_symbols-Unnamed_266
Genes (723): ABCG4, ABL1, ACACA, ACAP1, ACAT1, ACP4, ACP5, ACTA1, ACTN3, ADGRG3, ADIPOQ, ADM5, AGK, AGO1, AGO4, AGT, AGTR2, AGXT2, AJUBA, AKAP5, AKR1B10, ALAS1, ALDH1L2, ALOX15, AMPH, ANAPC7, ANGPT1, ANK1, ANK3, ANXA2, AP2A1, APAF1, APC, APLF, APOBEC3H, APOL1, APP, AR, AREL1, ARF6, ARFGAP3, ARHGAP18, ARID1A, ARID3A, ARRB2, ASB2, ASIC2, ASTE1, ATAD2, ATL2, ATP11A, ATP11B, ATP1B3, ATP2B4, ATP6V0A2, ATP6V0B, ATP6V1E1, ATP6V1G1, ATR, AXIN1, B3GALT1, B3GALT5, BABAM1, BAG6, BAK1, BAP1, BAX, BBS4, BCAM, BCL2, BCL9L, BDKRB2, BGN, BKGD, BLNK, BLOC1S4, BMP10, BMP2, BMP4, BMP6, BMP7, BOK, BRCA2, BRMS1, BRSK2, C15orf62, C4BPB, C9orf72, CALM1, CALR, CAP2, CASP1, CASP3, CATSPERE, CAV1, CBL, CCIN, CCL1, CCL16, CCL19, CCL4, CCN2, CCND3, CCNE1, CCNE2, CCNG2, CCR2, CCT5, CD209, CD33, CD40, CD55, CD81, CDC20B, CDC42, CDC45, CDC50A, CDC50B, CDC73, CDCA8, CDH23, CDHR4, CDON, CECR2, CENPH, CER1, CFC1B, CHD6, CHD7, CHMP1B, CHMP4C, CHMP7, CHST2, CIDEB, CLDN1, CLDN6, CLIP3, CLTRN, CNIH3, CNKSR3, CNOT1, CNOT6L, COG3, COX11, COX7A2L, CPNE1, CRB3, CREB3L1, CSNK1E, CSNK2A1, CSRP3, CTSV, CX3CL1, CXCL12, CXCL14, CXCR3, CXCR4, CYBB, CYFIP1, CYP24A1, CYP3A4, CYP7A1, CYRIB, DAPK1, DAPK2, DBH, DBN1, DCLRE1C, DDB1, DDIAS, DDIT3, DDR2, DDX3X, DDX6, DENND4C, DEPTOR, DHFR, DHX15, DIAPH1, DISP1, DKK1, DLG1, DLX1, DNA2, DNAAF19, DNAAF8, DNAH6, DNAJB13, DNAJC14, DNMT3A, DOCK7, DPEP1, DPF1, DPY19L1, DPYSL3, DRD2, DRD4, DTNBP1, DYNC1LI1, E2F2, EDA, EEF1AKMT1, EFNA1, EFNA2, EIF6, ELOVL4, EMC6, EMC7, ENPEP, ENPP3, EPHA2, EPHA3, EPHA6, EPHA8, EPHB1, ERBB2, ERCC2, ERLIN2, EVPL, EXOC1, EZH2, F12, F2R, FABP1, FBXL12, FCHSD1, FGF11, FGF8, FGFR3, FGG, FLCN, FLRT3, FMR1, FOXA2, FOXB1, FOXC1, FTSJ3, FURIN, FUZ, FYN, FZD1, GARS1, GATA4, GBA1, GDF2, GEMIN8, GFRA1, GGA1, GH1, GJB2, GJD4, GK5, GLE1, GLIPR1L1, GLRA1, GLUL, GMFB, GNAI2, GNAT3, GNRH1, GOLGA2, GP1BA, GPAM, GPD2, GPSM2, GREM1, GRHL3, GRIN2A, GRIP1, GRPEL1, GSDMD, GSN, GSTM2, GSTP1, GTF2H3, GUK1, GZMB, H2AC20, H2AC4, H2BC11, H4C15, H4C3, HACD2, HAMP, HAP1, HDAC2, HDAC4, HELT, HEMK2, HEY1, HFM1, HIPK4, HLA-C, HLA-DQB2, HLA-F, HLA-G, HNF4A, HPRT1, HRG, HS3ST6, HSF1, HSFY2, HSPA1A, HSPA5, HTR3C, HVCN1, HYAL4, IFRD1, IFT122, IFT74, IGF1, IHH, IL1B, IL1R2, IL23A, IL6, ILDR1, INSIG1, INSM1, INSR, INTS5, INVS, IQGAP1, ISL1, ITGA11, ITGA8, ITGAX, ITGB1, ITGB3, ITIH2, IZUMO1R, JADE2, JAK2, KANK2, KAT14, KATNIP, KCND1, KCNH5, KCNIP1, KCNJ4, KCNMB3, KCNQ1, KCTD16, KIF1A, KIF23, KIRREL1, KITLG, KLC1, KLKB1, KMT2C, KMT5C, KRR1, KRT18, LAT, LDLR, LEF1, LEP, LEPR, LGALS7B, LGR6, LHPP, LHX5, LIF, LMOD3, LPIN2, LRCH1, LRFN3, LRIT3, LRP6, LRP8, LRRC55, LRRTM1, LRWD1, LSG1, LSM14A, LTBP4, LTO1, LUC7L3, LYN, MACF1, MACROH2A1, MADD, MAG, MAGOHB, MAN2A1, MAOB, MAP2, MAP2K7, MAP3K1, MAP3K7, MAPK12, MBOAT7, MBP, MECOM, MED9, MEPCE, MESP1, METRNL, MFF, MGST2, MICAL1, MLYCD, MMP16, MMP9, MORC2, MPHOSPH10, MRPL13, MSH2, MSH6, MT-ND3, MT1G, MT3, MTF1, MTOR, MUL1, MVD, MYC, MYH9, MYMK, MYO5A, MYO6, MYOD1, NAA10, NARS1, NCK1, NDUFB6, NDUFS1, NDUFS4, NECTIN2, NECTIN4, NFRKB, NHLRC1, NID2, NIN, NKAIN3, NKX2-3, NKX3-1, NKX6-1, NLRP6, NMT2, NOP2, NPFFR1, NPPB, NPY1R, NR1I3, NR4A2, NSD1, NTRK2, NTRK3, NTS, NTSR1, NUCB2, NUDT12, NUF2, OBSL1, OPRM1, OR10H5, OR11H7, OR13H1, OR14A16, OR2T3, OR4D9, OR4S1, OR51E2, OR52L1, OR5D13, ORC3, OSGEP, OVOL2, OXTR, P2RX1, P2RX4, P2RX5, P2RY1, P2RY13, P2RY6, PARM1, PCBD2, PCDHB6, PCDHB9, PCK1, PDCD11, PDE2A, PDE4D, PDGFA, PDGFB, PDGFC, PDK2, PDZD11, PER2, PFDN1, PHYH, PINK1, PIP4K2A, PIP4K2C, PKD2, PKN1, PKP2, PLCD1, PLPP3, PML, PODN, POFUT1, POMC, POR, PPBP, PPP1R12A, PPP1R9A, PPP3CB, PPP3R1, PPP6C, PRDX6, PRKAG3, PRKCE, PRKCI, PRKCZ, PRM2, PRPSAP2, PRRX1, PRSS36, PRTN3, PSMB8, PTGER4, PTK2B, PTPA, PTPN11, PTPN14, PTPN2, PTPN6, PTX3, PXN, PXYLP1, PYCARD, PYGO1, RAB2B, RAB9B, RAC2, RAD51, RARS2, RBBP6, RBM10, RBMX, RBMXL3, RBPJ, RCC2, RELA, RHEX, RIOK1, RMDN2, RNF11, RNF115, RNF121, RNF138, RNF220, RNF31, ROBO1, ROCK1, ROCK2, ROR1, RORC, RPA3, RPL13A, RPL35, RPL37A, RTF1, RTP1, RUFY3, RXRB, S100A10, S100A8, S100A9, S1PR1, SAP30L, SCAP, SCARB1, SCN4A, SCN5A, SCT, SEL1L, SEMA4C, SEMA6A, SEPTIN1, SEPTIN8, SERPINB3, SERPINB4, SERPINF2, SESN2, SETX, SHISA6, SIN3A, SIPA1L3, SIRT1, SIRT7, SLC12A2, SLC24A3, SLC25A12, SLC25A40, SLC2A1, SLC2A7, SLC37A3, SLC44A2, SLC45A2, SLC4A7, SLC6A13, SLIT2, SMAD1, SMAD2, SMARCC1, SNCA, SOAT1, SOCS1, SPC24, SPDYA, SPI1, SPOP, SPRY4, SPSB2, SRC, SRGAP2, SRP54, STAC, STAT5B, STK11, STK3, SUMO1, SUV39H1, SYAP1, SYK, SYN3, SYT11, SYVN1, TAF9B, TAGLN, TAS2R20, TAT, TBC1D19, TBC1D30, TBCK, TBX18, TBX20, TBX21, TCAF1, TFAP4, TFE3, TFF2, TGFB2, TJP2, TJP3, TKFC, TLL2, TLR9, TLX2, TMEM165, TMEM38B, TMPRSS6, TMT1A, TNF, TNFRSF1B, TNFRSF9, TNFSF11, TNFSF12, TOMM20, TOP1, TOR3A, TP53, TP53BP1, TPBG, TPGS2, TRAIP, TRAPPC3, TRAPPC6B, TREM2, TRIAP1, TRIM2, TRPC1, TRPC4, TRPV4, TSPY3, TUB, TUBB3, TULP3, TUT7, TXN, TXNDC8, U2AF1, UBXN2B, UCN, UFM1, UMOD, UNC93B1, UPP1, UQCR10, USP17L29, UTP14C, VHL, VPS28, VPS37B, VPS37D, VPS9D1, VSIG1, VTCN1, WEE2, WIPI2, WNT1, WNT10B, WNT3A, WNT4, WNT5A, WNT7B, WRN, WSB1, XRCC5, YBX1, YEATS2, YIPF5, ZC3H12D, ZDHHC11, ZNF140, ZNF592, ZNF609, ZNF676, ZNF714, ZP3

Column: mmc5.xlsx-h_all_v2022_1_Hs_symbols-Unnamed_267
Genes (723): AAAS, ABCA1, ABCB10, ABCD1, ABCG5, ABHD4, ABL1, ACADVL, ACAT2, ACD, ACE, ACP2, ACSM2B, ACTB, ACTN4, ACVR1, ACVRL1, ADAM17, ADGRB2, ADIPOQ, ADRA1A, AGAP9, AGER, AGO1, AGRP, AIRE, AKAP1, AKIRIN2, AKR1B1, ALCAM, ALG12, ANG, ANKRD1, ANO1, ANOS1, ANTKMT, ANXA1, ANXA6, AP1AR, AP3B1, APC, APEX2, APOBR, APOE, AQP1, AREG, ARHGAP1, ARHGAP17, ARHGAP29, ARHGAP35, ARHGAP39, ARHGAP4, ARHGEF15, ARID1A, ARL6IP1, ARMC8, ASB11, ATG5, ATM, ATN1, ATP2A2, ATP5F1E, ATP6V0D1, AXIN2, AZU1, BABAM2, BAP1, BBC3, BCL10, BCR, BDNF, BECN1, BEX1, BID, BLNK, BMI1, BMP5, BMPER, BMPR1A, BRAF, BRCA1, BRK1, BSN, BTBD3, BTK, C1QBP, C1QTNF12, C2CD3, C2CD5, CACNA1H, CALM2, CAPZB, CASC3, CASK, CASP3, CASP8, CATSPERD, CATSPERE, CAV1, CBFA2T3, CBL, CBX2, CCDC85C, CCL17, CCL19, CCL2, CCL5, CCNC, CCNH, CD207, CD274, CD36, CD38, CD40LG, CDC26, CDC42SE1, CDC73, CDK12, CDK16, CDKN1A, CDYL, CEACAM1, CFAP44, CHAC1, CHMP1A, CHMP3, CLASP1, CLASRP, CLDN2, CLEC16A, CNOT2, COG2, COL4A1, CRISPLD1, CRKL, CSDE1, CSNK2A2, CST1, CTDSP1, CTSL, CXCL12, CXCL6, CXCR4, CYB5R2, CYP27A1, CYP27B1, CYP3A5, CYP4F11, CYP4F2, CYP8B1, CYRIB, CYSTM1, DAB2, DACT1, DAPK1, DAPK3, DDAH1, DDIT3, DDRGK1, DDX24, DDX5, DGKA, DHX8, DIAPH1, DIAPH2, DIP2A, DKC1, DLG1, DLG3, DLX2, DMAC2L, DNAH2, DNAH3, DNAH8, DNAJA1, DNASE1, DOCK9, DOLPP1, DPM1, DPP4, DRD2, DRD4, DRD5, DTX3L, DUSP1, DYNC1H1, DYRK2, E2F1, E2F3, EEF2K, EFNA1, EFNA3, EGR1, EIF2AK2, EIF3K, EIF4A3, EIF4G1, ELP4, EMP2, EPB41L4B, EPGN, EPHA4, EPHB1, EPHB2, EPO, EPPK1, ERBB4, EREG, ERGIC3, ERLEC1, ETFDH, EVL, EVX1, EXO1, EXOC1, EXOSC7, EXOSC9, EZH2, F13A1, F2, FA2H, FAM91A1, FANCC, FAS, FBN1, FBN2, FCN3, FER, FFAR1, FGA, FGF18, FGF21, FGF9, FGR, FKBP1B, FLOT2, FLRT2, FLT1, FOLR1, FOXD1, FRZB, FUT7, FUZ, FZD4, G6PC3, GABBR2, GABRB1, GAP43, GATA6, GCKR, GH1, GHITM, GHR, GID8, GJD4, GLE1, GLI2, GLUL, GNA12, GNAI3, GNG2, GNRHR, GOLPH3, GP1BA, GP1BB, GPER1, GPM6B, GPS2, GREM2, GRHL3, GRIN2B, GRM2, GRPEL1, GRPR, GRWD1, GSDME, GSTM4, GSTP1, GTPBP4, GTSE1, H1-1, H2BC10, H2BC21, H2BC8, H4C14, HAO1, HARS2, HECW1, HES5, HFE, HINFP, HIP1, HIP1R, HIPK2, HK3, HLA-DRA, HLA-E, HLA-G, HMOX1, HOMER2, HPD, HPS6, HRC, HRH1, HSPA5, HSPA8, IGFN1, IL10, IL18, IL1B, IL1R1, IL23R, IL27, IL27RA, IL36B, IL6ST, IMPG2, INO80, INSM1, INSR, INTU, ITGA3, ITGAV, ITGB1, ITGB1BP1, ITIH4, JAG2, JAM2, KANK4, KBTBD13, KCND2, KCNF1, KCNH1, KCNIP3, KCNJ5, KCNQ2, KDM4D, KHK, KIF11, KIRREL1, KLF5, KRAS, LALBA, LAMA1, LAMP1, LARP1, LCK, LDAF1, LEMD2, LFNG, LGALS3, LGR4, LILRA4, LIN28A, LIPG, LIPM, LLGL2, LMAN2L, LNPEP, LONRF3, LPIN2, LRAT, LRP5, LRRC8E, LRRTM3, LST1, LYAR, LYN, MAF1, MAP1A, MAP2K1, MAP3K7, MAP3K8, MAP6, MAPK1, MAPK11, MAPK15, MARCHF7, MAX, MBD5, MCHR1, MCL1, METTL3, MGAT1, MICB, MID1IP1, MKRN2, MLST8, MMP15, MNAT1, MRI1, MRPL18, MSH3, MST1R, MSTN, MSX1, MT-ND4, MT1H, MTCL1, MTM1, MTMR14, MTMR4, MUC2, MVK, MVP, MYD88, MYH10, MYO5C, MYO7A, MYOC, NAB1, NACC2, NANOS1, NAPA, NCBP1, NCOR1, NDUFB7, NDUFS2, NDUFS5, NEB, NENF, NFKBID, NKAIN2, NKX2-3, NKX6-1, NLRP6, NOP9, NOS1, NOS1AP, NOTCH1, NPM1, NPPC, NPY5R, NR1H4, NR4A3, NT5E, NTF4, NTN3, NTRK1, NUP107, NUSAP1, OAZ1, ONECUT1, OPHN1, OPRM1, OPRPN, OR10V1, OR11H4, OR1J1, OR2AG2, OR2T1, OR51F1, OR52A5, OR5AC2, OR5D16, OR8U1, ORC3, OSBP, OSM, OTX1, P2RX5, P2RX7, P2RY1, P2RY4, P4HA3, PAK2, PAQR7, PARP9, PAXIP1, PBXIP1, PCDHB4, PCDHB6, PDHX, PDK4, PDPK1, PDX1, PFDN2, PGD, PGP, PHPT1, PICALM, PICK1, PIGN, PIGY, PIK3R5, PINX1, PITPNM1, PKM, PLA2G3, PLCB3, PLCG1, PLCG2, PLEKHG2, PLEKHN1, PLK1, PLSCR1, PNPLA2, PODNL1, POLE, POLR2K, POT1, PPARA, PPARD, PPP1CC, PPP1R13B, PPP3CA, PRKACA, PRKD1, PRKN, PROX1, PRPF38B, PSMB10, PSMC6, PSMD14, PTGR1, PTPN11, PTPN22, PTPN6, PTPRA, PTPRC, PVR, PYCARD, RAB1B, RAB20, RAB27A, RAB6A, RAB8A, RAB9A, RALA, RB1, RBM4, RBPJ, RC3H1, REV1, RFX6, RGCC, RGS2, RHNO1, RHOQ, RICTOR, RNF31, ROPN1L, ROR1, ROR2, RPAP1, RPH3A, RPL12, RPS14, RPS3, RPS6KA1, RRP36, RTN4RL1, RTP5, RTRAF, RXFP3, RXRG, RYBP, S100A11, S100A7, S1PR1, S1PR3, SAC3D1, SAMD4A, SART3, SCART1, SCG2, SCN4B, SCN7A, SCOC, SCRIB, SDCBP, SEMA4C, SEMA5A, SEPTIN14, SERINC5, SERP2, SERPINE2, SERPINF1, SERTAD2, SETX, SFRP4, SHB, SIGLEC6, SINHCAF, SIRT7, SLC10A7, SLC12A2, SLC12A5, SLC12A8, SLC17A7, SLC1A3, SLC23A2, SLC24A1, SLC29A1, SLC2A2, SLC34A1, SLC39A1, SLC44A4, SLC46A2, SLC5A6, SLC7A1, SLC7A13, SMAD2, SMAD3, SMAD7, SMARCC2, SNCA, SNRNP200, SNRNP70, SNX6, SORCS2, SORL1, SOSTDC1, SPAG6, SPIRE1, SPO11, SPRED2, SPTSSB, SRI, SRP68, SSTR5, STARD8, STC1, STEAP1, STIM1, STK24, STK26, STK4, STRN, STT3B, SUFU, SULT1A2, SULT1E1, TAF10, TAS2R42, TAS2R50, TBC1D2, TCF21, TFDP1, TFF3, THBS1, TICRR, TLN1, TMCO6, TMEM98, TMTC1, TNFSF10, TNFSF11, TNFSF9, TNN, TNR, TNRC6A, TOR1AIP1, TP53, TP53BP1, TP53BP2, TPCN1, TPRN, TRA2B, TRABD2B, TREM2, TRIM14, TRIM15, TRIM32, TRIM36, TRIM39, TRIM8, TRPC3, TRPC4AP, TRPC5, TRPV1, TSC2, TSPY4, TTK, TUB, TUBB2B, TUBB4B, TUBB8, TUBG2, TUT7, TWIST1, TWIST2, UBE2B, UBE2D3, UBE2F, UBR4, UGT2B28, UMOD, UNC13D, UQCC2, USO1, USP17L24, USP22, USP9X, VASP, VCP, VDAC1, VPS33B, WFDC13, WNK4, WNT3, WNT4, WNT8A, WWOX, XBP1, XK, XPA, XPO1, YARS1, YTHDF3, YY1, ZBTB16, ZBTB32, ZC3H12A, ZC4H2, ZDHHC2, ZDHHC8, ZFYVE1, ZNF100, ZNF276, ZNF444, ZNF681, ZNRF2

Column: mmc5.xlsx-h_all_v2022_1_Hs_symbols-Unnamed_268
Genes (717): ABCB9, ABCC10, ABCC11, ABCC8, ABCG8, ABHD6, ABL1, ACCS, ADAM21, ADCY10, ADGRA2, AGBL5, AGRN, AGT, AIF1, AKIRIN2, AKR1C1, AKT1, AKTIP, ALAS2, ALPL, AMFR, AMIGO1, ANAPC11, ANG, ANK2, ANK3, ANOS1, AOAH, AP1B1, APEX1, APOBEC3H, APOD, APOE, APP, ARAP3, ARC, ARF1, ARID1A, ARID4A, ASCL1, ATF3, ATF5, ATM, ATOH8, ATP2B1, ATP2C2, ATP5PB, ATP6V0A4, ATP6V0B, ATP6V0E2, ATP8A2, AUP1, AURKA, AXIN1, B3GNT5, B9D2, BAIAP2L1, BAX, BCL2L1, BCL6, BECN1, BIN1, BIRC5, BLNK, BMAL1, BMI1, BMP6, BMPR1B, BMS1, BNIP3, BOC, BRIP1, BTLA, BTN1A1, BTRC, C9orf78, CACTIN, CAD, CAMK2N2, CAMSAP2, CAPN8, CARMIL1, CASP4, CATSPERD, CATSPERE, CAV2, CCDC66, CCDC88B, CCL18, CCL21, CCL3, CCL5, CCL7, CCNE1, CCNH, CD34, CD40LG, CD44, CD70, CD72, CDK20, CDK4, CDK5RAP1, CDY2A, CEACAM1, CFAP65, CFAP69, CHD4, CHMP4C, CHP1, CHST5, CLDN1, CLSTN3, CLTC, CLTCL1, CNOT1, CNOT6, COCH, COL14A1, COL9A1, COPZ1, CPAP, CPEB4, CST2, CTLA4, CUL4A, CYB5R1, CYFIP1, CYP17A1, CYP26B1, CYP27B1, DAPK3, DAXX, DCTN4, DDB1, DDR2, DDX25, DDX6, DEF6, DEUP1, DGKB, DHX9, DIRAS1, DISC1, DKK1, DLG1, DLX4, DLX5, DMBT1, DNAH9, DNAJA3, DNASE1L1, DNM1, DNM2, DPYSL3, DRAXIN, DSCAM, DTL, DUSP2, E2F2, E2F4, EDN1, EFNA1, EFNA4, EFNB2, EHD4, EIF2A, EIF2AK2, EIF2AK4, ELMOD1, EME1, EML2, ENC1, ENG, ENO4, EPB41, EPCAM, EPHA5, EPHB2, ERBB3, ERBIN, ERN1, EXOSC6, EZH2, F13B, F2R, F2RL1, F2RL2, FABP5, FADS6, FAIM2, FAM110A, FASLG, FASTKD1, FBF1, FBN2, FBP1, FERD3L, FES, FEZF2, FFAR3, FGB, FGF10, FGF12, FGF16, FGF20, FGF23, FIS1, FKBP1A, FKRP, FLCN, FLG, FLNA, FLT1, FN1, FOLR1, FOXC1, FOXO3, FOXP3, FPR2, FPR3, FRMPD3, FUT7, FXYD2, FYN, FZD6, FZD7, GABRQ, GABRR2, GALNS, GALR2, GAPDHS, GAS6, GASK1A, GATA3, GATA5, GBA1, GBF1, GDF10, GH2, GHRHR, GHRL, GJB3, GKAP1, GLI3, GLIPR2, GLRA3, GNAI2, GNAT2, GNG5, GOT1, GP2, GP5, GPCPD1, GPLD1, GPR27, GRIN2C, GRM3, GSDME, GSTA5, GSTP1, GYS2, H2BC13, H4C1, H4C12, HAND1, HAO1, HAVCR2, HCK, HDAC2, HDAC4, HDAC8, HDAC9, HECTD2, HEMGN, HEY2, HFE, HGF, HLA-A, HLA-DRB1, HLA-G, HNRNPD, HOMER1, HOOK2, HOXA7, HPX, HRAS, HRH2, HROB, HS6ST3, HSPA1A, HSPBP1, HTATSF1, HTR1B, HTR3E, ICMT, IDO1, IHH, IL10, IL2, IL21, IL23R, IL33, ILF2, INPP5B, INSR, IRF2BP1, IRS2, ITCH, ITGA2, ITGA5, ITGAM, ITGB1, ITGB3, ITPKA, JAM3, JCAD, KBTBD7, KCNA5, KCNB2, KCND3, KCNIP4, KCNJ3, KCNJ6, KCNK2, KCNK9, KCNMB4, KCNQ3, KCNQ4, KCNT1, KCNU1, KDELR1, KIF18B, KIF1A, KIF20B, KIF27, KIFC1, KLF15, KLF7, KLHL20, KLHL25, KNTC1, KPNA2, LAMP2, LAMP3, LATS1, LCT, LEP, LGALS1, LGALS9C, LHB, LIMK2, LLGL1, LPA, LRRC10, LXN, MACF1, MAD1L1, MAGI3, MAMDC4, MAML1, MAMSTR, MANF, MAP1B, MAP1LC3A, MAP2K2, MAP2K5, MAP4K4, MAPK3, MAPRE1, MAPT, MBL2, MCIDAS, MCM2, MDFIC, MDM2, METRN, MFAP5, MFSD2A, MGRN1, MGST3, MLH1, MLPH, MMP16, MNDA, MORC1, MPO, MRPL15, MRPL42, MRPL46, MSH4, MSRB2, MSX2, MT-ND4L, MT1M, MT3, MUC4, MUL1, MUSTN1, MYC, MYCBP2, MYH11, MYO7B, MYORG, MYOZ1, NAB2, NAIP, NALF2, NANOS3, NCAPH2, NCKAP1L, NCOA4, NDUFA1, NDUFB8, NDUFS3, NDUFS6, NECTIN1, NEDD4L, NFYB, NHP2, NLGN2, NLGN3, NME7, NMNAT3, NNAT, NOTCH1, NPFF, NPNT, NPR1, NR0B2, NR1D1, NR1D2, NR4A1, NR4A2, NSF, NTHL1, NUAK2, NUCLEOLIN, NUDT12, NUF2, NUP153, NUP35, NUSAP1, OAZ2, OPN1MW2, OPN3, OR10P1, OR14A16, OR1B1, OR4C16, OR51B6, OR52B4, OR5W2, OR6X1, OTUD5, OTX2, OXCT2, OXT, P2RX7, P2RY4, P3H1, P4HB, PADI4, PAK1, PAK1IP1, PALS1, PARL, PCDHB3, PCDHB4, PCGF1, PCSK1, PDCD1LG2, PDXP, PENK, PEX14, PFDN4, PGLS, PIK3CA, PIK3R3, PIP4K2C, PITX2, PKN2, PLA2G10, PLA2G2C, PLA2G6, PLCG2, PLD1, PLD3, PLK1, PLRG1, POR, PPARA, PPARD, PPARG, PPID, PPP2R5A, PRELID1, PRELP, PRKAR1B, PRKCB, PRKN, PRKX, PRMT2, PRNP, PRR7, PSEN1, PSMG2, PSTPIP2, PTAFR, PTGER4, PTK2B, PTPN23, PTPRB, PTPRC, PTPRQ, PTX3, PUM2, PWP1, PWWP2B, PYCR3, PYGO1, PZP, RAB11FIP5, RAB13, RAB17, RAC1, RAP2C, RBBP8, RBM28, RBM4B, RBMY1A1, RC3H2, RCOR3, REEP2, RIPK2, RNF122, RNF128, RNF207, RNF5, ROCK2, ROR2, RPA2, RPS14, RPS27L, RPS4Y2, RPS6KA6, RRAS, RRP1B, RRP8, RTBDN, RTN4R, RXRA, S100A12, S100A8, SASS6, SCIN, SCN2A, SCN3B, SCN5A, SCN8A, SDR16C5, SELENOP, SEMA5B, SEMG1, SENP7, SEPTIN1, SEPTIN2, SERPINA1, SERPING1, SESN2, SETD2, SETD4, SF3B3, SH3PXD2A, SH3TC2, SIRT6, SIX4, SLC16A7, SLC17A6, SLC19A1, SLC23A1, SLC25A31, SLC26A3, SLC2A5, SLC34A1, SLC37A2, SLC4A5, SLC4A8, SLC7A2, SLF1, SMAD3, SMAD4, SMARCA4, SMARCAL1, SMARCD1, SMIM14, SMOX, SMPD3, SNCA, SNRPC, SNX6, SOCS2, SOCS3, SORT1, SOST, SOX13, SOX18, SP100, SPPL2B, SRC, SRSF6, SSTR1, SSU72, ST3GAL5, STAT5B, STC1, STIL, STX10, STX18, STX1A, STX2, STXBP4, SULF1, SULT1A1, SULT1A2, SUMO2, SUMO3, SVIL, SYCE1, SYNM, SYT3, TACR2, TAF1L, TAMALIN, TBC1D5, TBK1, TBX1, TCF25, TCF3, TDRD12, TF, TFAP4, TFRC, THBS4, THOC5, TIGIT, TIMM10B, TIMM50, TMBIM6, TNC, TNFRSF21, TNFSF11, TNFSF18, TNNI3K, TOMM70, TP53, TP73, TPX2, TRAF2, TRAPPC13, TRIM56, TRIM62, TRPC4, TRPV4, TRRAP, TSPAN14, TSPY8, TTBK2, TTC7A, TTLL1, TULP1, TXN, UBA52, UBE2B, UBE2G2, UBE2Q1, UBE2Z, UBIAD1, UBXN2A, UCN, URGCP, USP17L13, USP24, USP4, VARS2, VASP, VCL, VEGFD, VIL1, VIP, VIT, VPS4A, WASF1, WDR77, WNT10A, WNT11, WNT16, WNT3A, WNT4, WNT5A, WNT7B, WRAP53, WWTR1, XCL1, XIAP, XK, XPC, YEATS4, YTHDF1, YWHAE, ZAP70, ZNF148, ZNF335, ZNF451, ZNF540, ZNF555

Column: mmc5.xlsx-h_all_v2022_1_Hs_symbols-Unnamed_269
Genes (733): AARS1, ABCB11, ABCD1, ACRBP, ACVR1, ADAM20, ADAMTS3, ADCY7, ADGRB3, ADRA2A, AFF3, AGER, AGT, AHR, AK5, AKR1C2, AKT2, ALDH6A1, ALDH7A1, ALX1, ANAPC11, ANK3, ANKRD27, ANXA4, ANXA8, AP2B1, AP3D1, APEX1, APOA1, APOBEC3D, APOE, APP, APPL1, AQP11, AR, ARHGAP44, ARHGAP9, ARHGDIA, ARHGEF4, ARID4A, ARK2C, ARV1, ASAH2B, ASAP3, ASB3, ASIC2, ATF2, ATF4, ATG10, ATG5, ATM, ATP2A1, ATR, ATRIP, AURKA, AVEN, AXIN2, B4GALNT1, BACE1, BAG4, BARHL2, BBS9, BCL3, BEX4, BIRC2, BLK, BMP7, BMPR2, BNIP3, BNIP3L, BOLA1, BPTF, BRAP, BRINP1, BTK, C15orf62, C1QA, C1QBP, C1QTNF12, C2CD5, CACNB4, CALM2, CALM3, CAMK2G, CASP1, CASP10, CASP3, CASP6, CAT, CATSPERD, CAV1, CAV3, CBL, CBLL1, CCDC125, CCDC187, CCL19, CCL2, CCL3L1, CCL5, CCL8, CCNT1, CD276, CD34, CD38, CD40, CD40LG, CD46, CD74, CD80, CDK16, CDKL5, CENPQ, CEP57, CHCHD1, CHD5, CHMP4A, CHST13, CLASP2, CLCA2, CLDN19, CLDN9, CLEC4E, CLN8, CNOT1, COG6, COL4A5, COPG1, CORO1B, CRACD, CSN2, CST3, CTBP1, CTSS, CTTN, CUL3, CXCL6, CYP4A11, CYREN, CYSLTR2, DAB2, DBH, DBNL, DCTN1, DDIT3, DDR2, DDX1, DDX10, DDX31, DEGS1, DET1, DGKG, DGKQ, DGKZ, DLG1, DLG3, DLGAP5, DLL1, DLX6, DMD, DMRT1, DMRTA2, DMTN, DNAH2, DNAH5, DNAH7, DNAJB1, DNAJB2, DNAJC1, DNAJC3, DNASE1L2, DND1, DOC2B, DOCK2, DPEP2, DRD1, DROSHA, DTX1, DUSP3, DUSP4, DYNC1H1, DYNLT2B, E2F3, E2F5, EBF2, EDN2, EDN3, EFEMP1, EFNA5, EFR3B, EGFR, EHBP1, EHD3, EIF2AK3, ELANE, ELOVL6, ELP4, EP300, EPGN, EPHA7, EPHB3, EPHX2, EPPIN, EPS8L2, ERBB4, ERCC3, ESPL1, ESYT3, EXOSC3, EZR, F2, F2RL1, F3, FADD, FAF2, FAIM, FBP2, FBXL12, FBXW2, FER, FERMT1, FGD5, FGF13, FGF7, FGFR1, FKBP6, FLT3, FOSL1, FOXD1, FOXL1, FOXO1, FOXP1, FPR2, FRS3, FUT8, FYN, FZD3, FZD7, FZR1, G2E3, GALNT11, GAS2L3, GATA1, GATC, GC, GCAT, GCLC, GDI1, GHR, GHSR, GIP, GIT2, GNAT1, GNB3, GOLGA4, GOPC, GP9, GPC1, GPI, GPR4, GPT2, GREB1L, GRIA1, GRIN2B, GRIN2D, GRIP2, GRM7, GRXCR2, GSPT1, GTF2A1, GYG2, GYS1, H2AC17, H2AX, H2BC13, H2BC14, H2BC15, H3-3A, H3C12, H6PD, HASPIN, HBEGF, HCAR2, HCRTR1, HECW2, HES1, HEY1, HFE, HIP1, HLA-B, HLA-DRB3, HLCS, HOOK1, HOXA1, HOXA2, HR, HRG, HSPA1B, HSPB1, HSPB8, HSPD1, HTR3A, HTR3C, HTT, HYAL3, IBTK, ICOS, IFNG, IGF1R, IL12A, IL1A, IL4, ILDR1, IMMP2L, IMPACT, INHA, INPP4A, INPP5E, INSRR, INTS8, IQGAP1, IRS2, ISG15, ITCH, ITGA11, ITGB1, ITGB2, ITGB3, ITGB8, ITPKB, KASH5, KAT2A, KCNA1, KCNE1, KCNE2, KCNH5, KCNJ10, KCNJ8, KCNK4, KCNS1, KCTD2, KDM1A, KDM6A, KDR, KEL, KIF21A, KLHL22, KLHL4, KMO, KMT5A, LBR, LCP1, LDHC, LDLR, LEPR, LEPROTL1, LGALS3, LGR4, LIF, LIN28A, LINGO4, LMO3, LOC102723407, LPIN1, LPL, LRFN1, LRP1, LRR1, LRRC26, LRRC43, LRRC47, LSM6, LY6G6F, LYPD3, MACROH2A1, MACROH2A2, MAD1L1, MAGEA2, MAGT1, MAP2, MAP2K1, MAP2K3, MAP3K14, MAPK1, MAPK3, MAPRE3, MAS1, MDK, MED23, MEFV, MEIS1, MFF, MFN1, MME, MMEL1, MMP17, MOG, MOSPD2, MR1, MRPL15, MRPL22, MRPS27, MSH5, MT-ND5, MT1X, MTHFD1, MUC6, MUL1, MVB12A, MX1, MYH14, MYL6, MYO18A, NCAPH, NCSTN, NDUFA2, NDUFB9, NDUFC2, NDUFS4, NDUFS8, NECTIN2, NEDD4, NEURL1, NEUROG3, NF1, NF2, NINL, NLN, NMB, NOCT, NOG, NPC1L1, NPHP4, NPR3, NR0B2, NR3C1, NR5A2, NRARP, NRP1, NRP2, NT5C1B, NTRK1, NUP85, OAS2, OR13H1, OR2V2, OR2W1, OR4C11, OR51M1, OR52K1, OR5T2, OR6M1, OR8H2, ORMDL3, P2RX4, P2RY1, PAEP, PAFAH1B1, PAIP2, PAK1, PAK2, PARP14, PARP15, PCDH17, PCDHB2, PCDHB3, PCLO, PDCD5, PDE2A, PDGFA, PDGFB, PDHA1, PDLIM5, PEX12, PFDN5, PI3, PICALM, PIK3C3, PIK3CA, PITX1, PKD2, PKHD1, PKN3, PLA2G10, PLA2G2E, PLA2G3, PLEK, PLEKHN1, PLPP3, PLPPR2, PLPPR4, PLRG1, PML, PNPLA3, POFUT1, POGLUT2, POLA2, PON1, POU3F4, PPARD, PPARG, PPHLN1, PPM1E, PPP1R9A, PRB3, PREX1, PRG2, PRKAR1B, PRKAR2B, PRKCD, PRKCE, PRKCI, PRKCZ, PRPF19, PRSS22, PRTN3, PSEN2, PSMA2, PSMB11, PSMD3, PSTPIP1, PTCD2, PTCH2, PTEN, PTGR3, PTK2B, PTPN20, PTPN7, PTPRC, PTPRJ, PTPRM, PTPRO, PTTG1IP, PURB, RAB3D, RAF1, RANGAP1, RARA, RASA1, RASGRP4, RASSF1, RASSF5, RBBP5, RBL1, RBM23, RBM24, RDX, RETN, RETREG2, RFXAP, RHOA, RHOBTB2, RICTOR, RIGI, RING1, RNASE12, RNF11, RNF152, RNF168, ROCK1, RP1, RPL10A, RPS10, RPS4X, RPS6, RREB1, RUBCN, RUBCNL, S100A13, S100A9, SARM1, SASH3, SCAF8, SCN7A, SCN9A, SELENOK, SEMA5B, SEPTIN5, SERP1, SERPINA5, SERPINB3, SERPINF1, SF1, SGK2, SH3BP4, SHH, SHROOM2, SIN3A, SIRT2, SIRT7, SKIL, SLC10A1, SLC11A1, SLC12A6, SLC22A5, SLC24A2, SLC25A21, SLC26A4, SLC27A1, SLC2A10, SLC30A8, SLC33A1, SLC35G1, SLC3A1, SLC46A2, SLC7A10, SLC7A13, SLC7A3, SLC9A8, SMAD4, SMAD6, SMARCA2, SMARCB1, SMARCD2, SMC3, SMN2, SMPD1, SMPDL3B, SMUG1, SNAI2, SNCA, SNX3, SNX6, SNX9, SOD1, SOX14, SPEF2, SPIDR, SQLE, SRGAP2, SSTR2, ST3GAL1, STARD9, STIM1, STIM2, STK26, STK39, STX3, STYXL1, SULT1A1, SULT1A3, SYBU, SYN1, SYNE1, TAB3, TACR1, TAFAZZIN, TAPT1, TASOR, TBCD, TFIP11, TFPI, TFPT, TFR2, TIFAB, TIMM13, TIMM22, TJP1, TLR9, TM4SF5, TM6SF1, TMIGD3, TMPRSS11F, TNXB, TPCN1, TPCN2, TPR, TRAF4, TRAF5, TRIM14, TRIM34, TRIM72, TRIP6, TRMT10B, TRMT61B, TRPC5, TRPM4, TRPV1, TRPV5, TRRAP, TSC22D3, TSHB, TSKU, TSPAN12, TTLL1, TTLL9, TUBA8, TUBGCP4, TYRO3, UBE2G2, UBE2L3, UBL4A, UBR4, UCN, UFL1, UGT1A8, ULK4, UNC13D, UNK, URB1, USP17L11, USP17L2, VAMP2, VAMP3, VCAM1, VCP, VDAC1, VDR, VLDLR, VMA12, VPS4A, VPS52, VWC2, WASHC3, WDR62, WDR75, WEE2, WNK3, WNT6, WT1, YWHAB, YWHAZ, YY1, YY1AP1, ZBTB16, ZBTB17, ZEB1, ZFPM1, ZNF304, ZNF569, ZNF675, ZNF804A, ZW10
